Paper: PMC2972368
Source: Rummagene, which extracts columns of genes from supplementary tables. Genes are given as human symbols even where the study used another organism, and not in the table's order.

Column: v1.xml-Table_1-AO_OTAfractureclassification
Genes (5): NDUFA5 NUCLEOLIN TBL1XR1 CD82 CKLF
